Paper: PMC8333103 (part 1 of 2)
Source: Rummagene, which extracts columns of genes from supplementary tables. Genes are given as human symbols even where the study used another organism, and not in the table's order.

Column: 41467_2021_24836_MOESM8_ESM.xlsx-DogTumorTypeAssoGene-Association_between_TMB_and_somatic_mutations_within_a_canine_tumor_type_or_across_tumor_types
Caption: somatic base substitutions and small indels per Mb callable CDS, in each of the **5**  Supplementary Data 5
Genes (29): AKT1 AP2M1 ASB15 CABYR CALD1 CDH22 CTH DDX3X FBXW7 HCLS1 HSP90AA1 KAT6B KMT2D KRAS MAP3K10 NRIP1 PDGFRA PIK3CA POLR1F POT1 PTEN RGS6 SP5 ST18 TMEM132B TP53 TRAF3 TTN USP1

Column: 41467_2021_24836_MOESM8_ESM.xlsx-DogTumorTypeAssoGene-Unnamed_9
Caption: somatic base substitutions and small indels per Mb callable CDS, in each of the **5**  Supplementary Data 5
Genes (36): AFP ARAP2 ASPM CHD4 CSMD3 DPP10 DST FSIP2 HSPA8 ITGAM KAT6B KMT2D KRAS LRP1B LURAP1L NEB NPPA NRAS OTUD7A PIK3CA PIK3R1 PKHD1L1 POLR1F RAN RNF213 RP1 SATB1 SETD2 SPEF2 SYNE2 TP53 TTN UNC80 USH2A VCAN ZFHX4

Column: 41467_2021_24836_MOESM8_ESM.xlsx-DogTumorTypeAssoGene-Unnamed_18
Caption: somatic base substitutions and small indels per Mb callable CDS, in each of the **5**  Supplementary Data 5
Genes (19): AKT1 AP2M1 CDH22 CTH FBXW7 HCLS1 HSP90AA1 KAT6B KMT2D KRAS MAP3K10 NRIP1 PIK3CA PTEN RGS6 SP5 TMEM132B TP53 TTN

Column: 41467_2021_24836_MOESM8_ESM.xlsx-DogTumorTypeAssoGene-Unnamed_36
Caption: somatic base substitutions and small indels per Mb callable CDS, in each of the **5**  Supplementary Data 5
Genes (5): DDX3X FBXW7 POT1 TP53 TRAF3

Column: 41467_2021_24836_MOESM8_ESM.xlsx-BreedAssociation-Unnamed_9
Caption: somatic base substitutions and small indels per Mb callable CDS, in each of the **5**  Supplementary Data 5
Genes (11): DDX3X FBXW7 INTS4 PIK3CA POLR1F RAN SPEF2 TP53 TRAF3 TTN USH2A

Column: 41467_2021_24836_MOESM8_ESM.xlsx-BreedAssociation-Unnamed_18
Caption: somatic base substitutions and small indels per Mb callable CDS, in each of the **5**  Supplementary Data 5
Genes (8): ABCD4 BRPF1 CNKSR2 FAM184B GNB5 MANBA TMPRSS5 TP53

Column: 41467_2021_24836_MOESM8_ESM.xlsx-HumanTumorTypeAsso-Association_between_TMB_and_somatic_mutations_with_a_human_tumor_type_or_across_tumor_types_related_to_Figure_6
Caption: somatic base substitutions and small indels per Mb callable CDS, in each of the **5**  Supplementary Data 5
Genes (10): ATRX CNTNAP5 FLG H3-3A H3C2 MUC16 PIK3CA PIK3R1 TP53 TTN

Column: 41467_2021_24836_MOESM8_ESM.xlsx-HumanTumorTypeAsso-Unnamed_9
Caption: somatic base substitutions and small indels per Mb callable CDS, in each of the **5**  Supplementary Data 5
Genes (1254): AARS1 ABCA1 ABCA10 ABCA12 ABCA13 ABCA4 ABCA5 ABCA7 ABCA8 ABCA9 ABCB1 ABCB11 ABCB4 ABCC1 ABCC10 ABCC11 ABCC12 ABCC3 ABCC4 ABCC5 ABCC9 ABL2 ACACA ACACB ACAN ACE ADAM29 ADAMTS12 ADAMTS13 ADAMTS16 ADAMTS19 ADAMTS2 ADAMTS20 ADAMTS3 ADAMTS9 ADAMTSL1 ADAMTSL3 ADCY10 ADCY5 ADCY8 ADCY9 ADGRA3 ADGRB3 ADGRF5 ADGRG4 ADGRL2 ADGRL3 ADGRV1 AFDN AFF2 AFF3 AHCTF1 AHNAK AHNAK2 AK9 AKAP11 AKAP13 AKAP4 AKAP6 AKAP9 AKT1 ALK ALMS1 ALPK2 ALPK3 AMBRA1 AMER1 ANK1 ANK2 ANK3 ANKHD1-EIF4EBP3 ANKRD11 ANKRD12 ANKRD17 ANKRD26 ANKRD30A ANKRD36 ANO2 ANO4 ANO5 AOX1 APBA2 APC APOB ARAP3 ARFGEF1 ARFGEF2 ARFGEF3 ARHGAP20 ARHGAP21 ARHGAP29 ARHGAP31 ARHGAP35 ARHGEF11 ARID1A ARID1B ARID2 ARID4B ASAP1 ASH1L ASPM ASTN1 ASXL1 ASXL3 ATAD2B ATM ATP10A ATP10B ATP10D ATP11A ATP11C ATP2B3 ATP4A ATP7A ATP8B4 ATP9A ATR ATRX AUTS2 BACH2 BAZ1A BAZ1B BAZ2A BAZ2B BCAR3 BCOR BCORL1 BDP1 BIRC6 BLM BLTP1 BLTP3A BLTP3B BNC1 BNC2 BOD1L1 BPTF BRAF BRCA1 BRCA2 BRD10 BRINP1 BRINP3 BRPF3 BRWD1 BRWD3 BSN C2CD3 C3 C5 C6 CABIN1 CACNA1A CACNA1B CACNA1C CACNA1D CACNA1E CACNA1F CACNA1G CACNA1H CACNA1S CACNA2D1 CAD CADPS CADPS2 CAMSAP1 CAMSAP2 CARD11 CARD6 CASP8 CASR CBLB CCDC158 CCDC178 CCDC180 CCDC80 CCDC88A CCNB3 CD163L1 CD22 CDC42BPA CDC42BPB CDCP1 CDH1 CDH10 CDH12 CDH17 CDH18 CDH19 CDH20 CDH23 CDH8 CDH9 CDK12 CDK13 CDK5RAP2 CECR2 CELSR1 CELSR2 CELSR3 CENPE CENPF CEP170 CEP250 CEP350 CEP70 CFAP251 CFAP43 CFAP44 CFAP47 CFAP54 CFAP61 CFAP65 CFH CFTR CGN CHD2 CHD3 CHD4 CHD5 CHD6 CHD7 CHD8 CHD9 CHGB CIC CIT CKAP5 CLIP1 CLMN CLSTN2 CMYA5 CNOT1 CNTLN CNTN1 CNTN3 CNTN4 CNTN6 CNTNAP1 CNTNAP2 CNTNAP5 CNTRL COL11A1 COL12A1 COL14A1 COL17A1 COL19A1 COL1A1 COL1A2 COL22A1 COL24A1 COL27A1 COL2A1 COL3A1 COL4A1 COL4A2 COL4A3 COL4A4 COL4A5 COL4A6 COL5A1 COL5A2 COL5A3 COL6A3 COL6A5 COL6A6 COL7A1 CORIN CPAMD8 CPAP CPLANE1 CPS1 CR1 CR2 CRACD CRB1 CREBBP CROCC CSMD1 CSMD2 CSMD3 CSPP1 CTCF CTNNA2 CTNND2 CTTNBP2 CUBN CUL4B CUL7 CUL9 CUX1 CYP4F11 DCAF12L1 DCAF12L2 DCAF8L1 DCC DCHS1 DCHS2 DDR2 DEPDC5 DGKD DGKI DGKK DHX38 DIAPH2 DICER1 DIDO1 DIP2B DIP2C DISP1 DLC1 DLGAP2 DMBT1 DMD DMXL1 DMXL2 DNAH1 DNAH10 DNAH11 DNAH12 DNAH14 DNAH17 DNAH2 DNAH3 DNAH5 DNAH6 DNAH7 DNAH8 DNAH9 DNAJC13 DNHD1 DNM1 DNMBP DNMT1 DNMT3A DOCK10 DOCK11 DOCK2 DOCK3 DOCK4 DOCK5 DOCK6 DOCK7 DOCK8 DOP1A DOP1B DPP10 DRD5 DSC3 DSCAM DSCAML1 DSG3 DSG4 DSP DST DUOX2 DYNC1H1 DYNC1I1 DYNC2H1 DYSF EEF1A1 EGF EGFLAM EGFR EHMT1 EHMT2 EIF2AK4 EIF4G3 ELMO1 EML1 EML5 ENAM ENPEP ENPP2 ENTHD1 EP300 EP400 EPAS1 EPB41L3 EPG5 EPHA3 EPHA4 EPHA5 EPHA6 EPHA7 EPPK1 ERBB2 ERBB3 ERBB4 ERICH3 ESPL1 ESR1 EVC2 EVPL EXPH5 EXTL3 EYS F13A1 F5 F8 FAM135B FAM13C FAM171A1 FAM47A FAM47B FAM47C FANCD2 FANCI FASN FAT1 FAT2 FAT3 FAT4 FBLN2 FBN1 FBN2 FBN3 FBXW7 FCGBP FCRL5 FER1L5 FER1L6 FGA FGD5 FGD6 FGFR2 FHOD3 FLG FLG2 FLNA FLNB FLNC FLT1 FLT4 FMN2 FN1 FNDC1 FOXA1 FRAS1 FREM1 FREM2 FRMD7 FRMPD1 FRMPD4 FRY FRYL FSCB FSIP2 FSTL5 FUBP1 GABRA6 GALNT17 GAPVD1 GATA3 GCC2 GCN1 GLI1 GLI2 GLI3 GNPTAB GOLGA4 GOLGB1 GON4L GPATCH8 GPR158 GPR179 GPRASP1 GREB1 GRHL3 GRIA1 GRIA3 GRID1 GRID2 GRIK1 GRIK2 GRIN2A GRIN2B GRIN3A GRM3 GRM8 GTF3C1 GUCY2C H3-3A H3C2 HCFC1 HCN1 HDAC6 HDLBP HDX HEATR1 HEATR5B HECTD1 HECTD4 HECW1 HECW2 HELZ HEPH HEPHL1 HERC1 HERC2 HIVEP1 HIVEP2 HIVEP3 HMCN1 HOOK1 HRNR HSPG2 HTR3A HTT HUWE1 HYDIN ICE1 IDH1 IDH2 IFT172 IGF1R IGF2R IGSF1 IGSF10 IL16 IL1RAPL1 IL4R IMPG1 INSRR INTS6L IRS4 ITGA10 ITGAX ITGB4 ITIH5 ITIH6 ITPR1 ITPR2 ITPR3 ITSN1 JAK1 JAK3 JMJD1C KALRN KANK1 KAT6A KAT6B KCNA4 KCNB2 KCNH1 KCNH6 KCNH7 KCNH8 KCNMA1 KCNT1 KCNT2 KCNU1 KDM3B KDM5A KDM5B KDM6A KDR KEL KIAA0232 KIAA0319 KIAA1210 KIAA1217 KIAA1549 KIAA1549L KIDINS220 KIF13A KIF16B KIF17 KIF1B KIF20B KIF21A KIF26B KIF27 KIF2B KIF4A KIF4B KIF5C KIT KMT2A KMT2B KMT2C KMT2D KMT2E KNL1 KPRP KSR2 L1CAM LAMA1 LAMA2 LAMA3 LAMA4 LAMA5 LAMB1 LAMB4 LAMC1 LCOR LCT LINGO2 LPA LRBA LRFN5 LRP1 LRP1B LRP2 LRP4 LRP5 LRP6 LRRC7 LRRIQ1 LRRK1 LRRK2 LRTM3 LTBP1 LTN1 LY75 LYST LZTR1 MACF1 MADD MAGEC1 MAGEC2 MAGEE1 MAGI1 MAGI2 MAMLD1 MAP1A MAP1B MAP2 MAP2K4 MAP3K1 MAP3K19 MAP3K4 MAP3K5 MAPKBP1 MARF1 MAST1 MAST2 MAST4 MATN2 MBD5 MCM3AP MCM7 MCTP2 MDGA2 MDN1 MECOM MED12 MED12L MED13 MED13L MED23 MEGF10 MEGF8 MET MGA MGAM MIA3 MIB1 MKI67 MLH3 MMRN1 MON2 MORC1 MPDZ MRC1 MRC2 MROH2B MTOR MTUS2 MUC16 MUC17 MUC3A MUC4 MUC5B MUC6 MUSK MXRA5 MYCBP2 MYH1 MYH10 MYH11 MYH13 MYH14 MYH15 MYH2 MYH3 MYH4 MYH6 MYH7 MYH7B MYH8 MYH9 MYLK MYO10 MYO15A MYO16 MYO18A MYO18B MYO1B MYO1F MYO3A MYO3B MYO5A MYO5B MYO7A MYO7B MYO9A MYOF MYOM1 MYOM2 MYOM3 MYPN MYT1 MYT1L N4BP2 NALCN NAV1 NAV2 NAV3 NBAS NBEA NBEAL1 NBEAL2 NBPF12 NCAN NCKAP1L NCKAP5 NCOA3 NCOA6 NCOR1 NCOR2 NEB NEDD4 NEDD9 NEK10 NETO1 NEXMIF NF1 NFASC NHS NID1 NIN NIPBL NLGN3 NLRP11 NLRP12 NLRP13 NLRP2 NLRP3 NLRP4 NLRP5 NLRP7 NOS1 NOTCH1 NOTCH2 NOTCH3 NOTCH4 NPAP1 NPAS4 NR3C2 NRAS NRCAM NRIP1 NRK NRXN1 NRXN2 NRXN3 NSD1 NSD3 NUMA1 NUP155 NUP160 NUP188 NUP205 NUP210 NUP210L NUP98 NWD1 OBSCN OGDHL OGT OR14A16 OTOA OTOF OTOGL PALM2AKAP2 PAPPA PAPPA2 PARP4 PATJ PCARE PCDH10 PCDH11X PCDH15 PCDH17 PCDH18 PCDH19 PCDH20 PCDH7 PCDH9 PCDHA1 PCDHA10 PCDHA11 PCDHA13 PCDHA2 PCDHA3 PCDHA8 PCDHAC1 PCDHB13 PCDHB5 PCDHB7 PCDHGA1 PCDHGA2 PCDHGA9 PCDHGB4 PCK1 PCLO PCNT PCNX1 PCNX2 PCSK5 PDCD11 PDE1C PDE3A PDE4D PDE4DIP PDE6C PDGFRA PDZD2 PEAK1 PEG3 PEX1 PGR PHF12 PHF20L1 PHF3 PHIP PHKA2 PHLPP2 PI4KA PIEZO2 PIK3C2B PIK3C2G PIK3CA PIK3CG PIK3R1 PIKFYVE PIWIL1 PIWIL2 PKD1L1 PKD1L2 PKDREJ PKHD1 PKHD1L1 PLA2G4A PLCB4 PLCE1 PLCG1 PLCG2 PLCH1 PLCL2 PLCXD3 PLEC PLEKHG1 PLEKHG4B PLEKHH2 PLG PLXNA2 PLXNA3 PLXNA4 PNPLA6 POGZ POLE POLQ POLR2A POLR3A PPFIA2 PPP1R3A PPP1R9A PPP2R3A PRDM1 PRDM15 PRDM2 PRDM9 PREX1 PREX2 PRKDC PRKG2 PROX1 PRPF8 PRRC2A PRRC2B PRRC2C PRUNE2 PRX PTCH1 PTCHD1 PTCHD4 PTEN PTK2 PTPN11 PTPN13 PTPN14 PTPRA PTPRB PTPRC PTPRD PTPRF PTPRG PTPRH PTPRJ PTPRQ PTPRT PTPRU PTPRZ1 PXDNL QRICH2 QSER1 RAD51AP2 RAD54B RAD54L2 RALGAPA2 RANBP2 RAPGEF6 RASAL2 RASGRF1 RASGRF2 RB1 RB1CC1 RBBP6 RELN RERE RESF1 RET REV3L RFX4 RFX6 RGPD3 RGPD4 RGS22 RGS7 RIC1 RIF1 RIMBP2 RIMS1 RIMS2 RLF RNF17 RNF213 ROBO1 ROBO2 ROCK2 ROS1 RP1 RP1L1 RPGRIP1L RPTN RREB1 RTL9 RTTN RUNX1 RUNX1T1 RYR1 RYR2 RYR3 SACK1B SACS SAGE1 SALL1 SALL4 SAMD9 SAMD9L SCAF11 SCAND3 SCN10A SCN11A SCN1A SCN2A SCN3A SCN4A SCN5A SCN7A SCN8A SCN9A SDK1 SDK2 SELE SEMA3C SEMA3D SEMG1 SETBP1 SETD2 SETDB1 SETX SF3B1 SHANK1 SHANK2 SHPRH SHROOM2 SHROOM3 SHROOM4 SI SIGLEC1 SIGLEC8 SIGLEC9 SIM1 SIPA1L1 SIPA1L2 SIPA1L3 SLC12A5 SLC1A6 SLC26A3 SLC4A2 SLC4A5 SLC9A4 SLC9C1 SLCO1B1 SLCO5A1 SLCO6A1 SLIT2 SLITRK2 SLITRK3 SLITRK4 SLITRK6 SLX4 SMARCA1 SMARCA2 SMARCA4 SMC1A SMC1B SMCHD1 SMG1 SMG5 SMG8 SNRNP200 SON SORBS1 SORCS1 SORL1 SPAG17 SPAG5 SPAM1 SPATA31D1 SPATA31H1 SPEF2 SPEG SPEN SPHKAP SPTA1 SPTAN1 SPTB SPTBN1 SPTBN2 SPTBN4 SRCAP SRGAP1 SRRM2 ST18 STAB1 STAB2 STAG1 STAG2 STAG3 STAT3 STK10 STK31 SUCO SULF1 SUPT6H SVEP1 SVIL SYBU SYCP1 SYCP2 SYNE1 SYNE2 SYT16 SZT2 TACC2 TAF1 TAF1L TANC1 TASOR2 TBC1D25 TBC1D4 TBC1D8 TBX3 TCF12 TCF20 TCHH TCHHL1 TDRD6 TECTA TEK TENM1 TENM2 TENM3 TENM4 TEP1 TET1 TET2 TEX14 TEX15 TG THADA THBS1 THBS2 THSD7A THSD7B TIAM1 TIAM2 TJP1 TLL1 TLL2 TLN1 TLN2 TLR4 TLR7 TMC2 TMC5 TMEM131 TMEM132B TMEM132D TMPRSS15 TNC TNIK TNN TNR TNRC18 TNRC6A TNRC6B TNS1 TNXB TOGARAM1 TP53 TP53BP1 TP53BP2 TPO TPR TPTE TRANK1 TRAPPC8 TRHDE TRIO TRIOBP TRPA1 TRPC5 TRPC6 TRPC7 TRPM2 TRPM3 TRPM6 TRPM8 TRPS1 TRPV6 TRRAP TSC1 TSC2 TSHZ2 TSHZ3 TSPOAP1 TTC21A TTN TUT7 UACA UBR4 UBR5 UGGT1 UGGT2 UGT2A1 UMODL1 UNC13A UNC13B UNC13C UNC5D UNC79 UNC80 URB2 USF3 USH2A USP15 USP29 USP34 USP53 USP6 USP9X UTP20 UTRN VAV1 VCAN VCPIP1 VIRMA VPS13A VPS13B VPS13C VPS13D VWA8 VWF WDFY3 WDFY4 WDR17 WDR44 WDR7 WDR87 WNK1 WNK2 WNK3 WNK4 WSCD2 WWC1 WWC3 XDH XIRP1 XIRP2 XPO1 YLPM1 ZAN ZBTB20 ZBTB38 ZC3H12B ZDBF2 ZEB2 ZFHX3 ZFHX4 ZFPM2 ZFYVE26 ZGRF1 ZMIZ1 ZMYM3 ZNF208 ZNF217 ZNF229 ZNF292 ZNF318 ZNF366 ZNF41 ZNF462 ZNF469 ZNF518B ZNF521 ZNF532 ZNF536 ZNF551 ZNF608 ZNF644 ZNF646 ZNF804A ZNF804B ZNF831 ZNF841 ZNF91 ZNFX1 ZP4 ZZEF1

Column: 41467_2021_24836_MOESM8_ESM.xlsx-HumanTumorTypeAsso-Unnamed_18
Caption: somatic base substitutions and small indels per Mb callable CDS, in each of the **5**  Supplementary Data 5
Genes (1223): AARS1 ABCA1 ABCA10 ABCA12 ABCA13 ABCA4 ABCA5 ABCA7 ABCA8 ABCA9 ABCB1 ABCB11 ABCB4 ABCC1 ABCC10 ABCC11 ABCC12 ABCC3 ABCC4 ABCC5 ABCC9 ABL2 ACACA ACACB ACAN ACE ADAM29 ADAMTS12 ADAMTS13 ADAMTS16 ADAMTS19 ADAMTS2 ADAMTS20 ADAMTS3 ADAMTS9 ADAMTSL1 ADAMTSL3 ADCY10 ADCY5 ADCY8 ADCY9 ADGRA3 ADGRB3 ADGRF5 ADGRG4 ADGRL2 ADGRL3 ADGRV1 AFDN AFF2 AFF3 AHCTF1 AHNAK AHNAK2 AK9 AKAP11 AKAP13 AKAP4 AKAP6 AKAP9 AKT1 ALK ALMS1 ALPK2 ALPK3 AMBRA1 AMER1 ANK1 ANK2 ANK3 ANKHD1-EIF4EBP3 ANKRD11 ANKRD12 ANKRD17 ANKRD26 ANKRD30A ANKRD36 ANO2 ANO4 ANO5 AOX1 APBA2 APC APOB ARAP3 ARFGEF1 ARFGEF2 ARFGEF3 ARHGAP20 ARHGAP21 ARHGAP29 ARHGAP31 ARHGAP35 ARHGEF11 ARID1A ARID1B ARID2 ARID4B ASAP1 ASH1L ASPM ASTN1 ASXL1 ASXL3 ATAD2B ATM ATP10A ATP10B ATP10D ATP11A ATP11C ATP2B3 ATP4A ATP7A ATP9A ATR ATRX AUTS2 BACH2 BAZ1A BAZ1B BAZ2A BAZ2B BCAR3 BCOR BCORL1 BDP1 BIRC6 BLM BLTP1 BLTP3A BLTP3B BNC1 BNC2 BOD1L1 BPTF BRAF BRCA1 BRCA2 BRD10 BRINP1 BRINP3 BRPF3 BRWD1 BRWD3 BSN C2CD3 C3 C5 C6 CABIN1 CACNA1A CACNA1B CACNA1C CACNA1D CACNA1E CACNA1F CACNA1G CACNA1H CACNA1S CACNA2D1 CAD CADPS CADPS2 CAMSAP1 CAMSAP2 CARD11 CARD6 CASP8 CASR CBLB CCDC158 CCDC178 CCDC180 CCDC80 CCDC88A CCNB3 CD163L1 CD22 CDC42BPA CDC42BPB CDCP1 CDH1 CDH10 CDH12 CDH17 CDH18 CDH19 CDH20 CDH23 CDH8 CDH9 CDK12 CDK13 CDK5RAP2 CECR2 CELSR1 CELSR2 CELSR3 CENPE CENPF CEP170 CEP250 CEP350 CEP70 CFAP251 CFAP43 CFAP44 CFAP47 CFAP54 CFAP61 CFAP65 CFH CFTR CGN CHD2 CHD3 CHD4 CHD5 CHD6 CHD7 CHD8 CHD9 CHGB CIT CKAP5 CLIP1 CLMN CLSTN2 CMYA5 CNOT1 CNTLN CNTN1 CNTN3 CNTN4 CNTN6 CNTNAP1 CNTNAP2 CNTNAP5 CNTRL COL11A1 COL12A1 COL14A1 COL17A1 COL19A1 COL1A1 COL1A2 COL22A1 COL24A1 COL27A1 COL2A1 COL3A1 COL4A1 COL4A2 COL4A3 COL4A4 COL4A5 COL4A6 COL5A1 COL5A2 COL5A3 COL6A3 COL6A5 COL6A6 COL7A1 CORIN CPAMD8 CPAP CPLANE1 CPS1 CR1 CR2 CRACD CRB1 CREBBP CROCC CSMD1 CSMD2 CSMD3 CSPP1 CTCF CTNNA2 CTNND2 CTTNBP2 CUBN CUL4B CUL7 CUL9 CUX1 CYP4F11 DCAF12L1 DCAF8L1 DCC DCHS1 DCHS2 DDR2 DEPDC5 DGKD DGKI DGKK DHX38 DIAPH2 DICER1 DIDO1 DIP2B DIP2C DISP1 DLC1 DLGAP2 DMBT1 DMD DMXL1 DMXL2 DNAH1 DNAH10 DNAH11 DNAH12 DNAH14 DNAH17 DNAH2 DNAH3 DNAH5 DNAH6 DNAH7 DNAH8 DNAH9 DNAJC13 DNHD1 DNM1 DNMBP DNMT1 DNMT3A DOCK10 DOCK11 DOCK2 DOCK3 DOCK4 DOCK5 DOCK6 DOCK7 DOCK8 DOP1A DOP1B DPP10 DSC3 DSCAM DSCAML1 DSG3 DSG4 DSP DST DUOX2 DYNC1H1 DYNC1I1 DYNC2H1 DYSF EEF1A1 EGF EGFLAM EGFR EHMT1 EIF2AK4 EIF4G3 ELMO1 EML1 EML5 ENAM ENPEP ENPP2 ENTHD1 EP300 EP400 EPAS1 EPB41L3 EPG5 EPHA3 EPHA4 EPHA5 EPHA6 EPHA7 EPPK1 ERBB2 ERBB3 ERBB4 ERICH3 ESPL1 ESR1 EVC2 EVPL EXPH5 EXTL3 EYS F13A1 F5 F8 FAM135B FAM13C FAM171A1 FAM47A FAM47B FAM47C FANCD2 FANCI FASN FAT1 FAT2 FAT3 FAT4 FBLN2 FBN1 FBN2 FBN3 FBXW7 FCGBP FCRL5 FER1L5 FER1L6 FGA FGD5 FGD6 FGFR2 FHOD3 FLG FLG2 FLNA FLNB FLNC FLT1 FMN2 FN1 FNDC1 FOXA1 FRAS1 FREM1 FREM2 FRMD7 FRMPD1 FRMPD4 FRY FRYL FSIP2 FSTL5 GALNT17 GAPVD1 GATA3 GCC2 GCN1 GLI1 GLI2 GLI3 GNPTAB GOLGA4 GOLGB1 GON4L GPATCH8 GPR158 GPR179 GPRASP1 GREB1 GRHL3 GRIA1 GRIA3 GRID1 GRID2 GRIK1 GRIK2 GRIN2A GRIN2B GRIN3A GRM3 GRM8 GTF3C1 GUCY2C H3C2 HCFC1 HCN1 HDAC6 HDLBP HDX HEATR1 HEATR5B HECTD1 HECTD4 HECW1 HECW2 HELZ HEPH HEPHL1 HERC1 HERC2 HIVEP1 HIVEP2 HIVEP3 HMCN1 HOOK1 HRNR HSPG2 HTT HUWE1 HYDIN ICE1 IFT172 IGF1R IGF2R IGSF1 IGSF10 IL16 IL1RAPL1 IL4R IMPG1 INSRR INTS6L IRS4 ITGA10 ITGAX ITGB4 ITIH5 ITIH6 ITPR1 ITPR2 ITPR3 ITSN1 JAK1 JAK3 JMJD1C KALRN KANK1 KAT6A KAT6B KCNA4 KCNB2 KCNH1 KCNH6 KCNH7 KCNH8 KCNMA1 KCNT1 KCNT2 KCNU1 KDM3B KDM5A KDM5B KDM6A KDR KIAA0232 KIAA0319 KIAA1210 KIAA1217 KIAA1549 KIAA1549L KIDINS220 KIF13A KIF16B KIF17 KIF1B KIF20B KIF21A KIF26B KIF27 KIF2B KIF4A KIF4B KIF5C KIT KMT2A KMT2B KMT2C KMT2D KMT2E KNL1 KPRP L1CAM LAMA1 LAMA2 LAMA3 LAMA4 LAMA5 LAMB1 LAMB4 LAMC1 LCOR LCT LINGO2 LPA LRBA LRFN5 LRP1 LRP1B LRP2 LRP4 LRP5 LRP6 LRRC7 LRRIQ1 LRRK1 LRRK2 LRTM3 LTBP1 LTN1 LYST LZTR1 MACF1 MADD MAGEC1 MAGEC2 MAGEE1 MAGI1 MAGI2 MAMLD1 MAP1A MAP1B MAP2 MAP2K4 MAP3K1 MAP3K19 MAP3K4 MAP3K5 MAPKBP1 MARF1 MAST1 MAST2 MAST4 MATN2 MBD5 MCM3AP MCM7 MCTP2 MDGA2 MDN1 MECOM MED12 MED12L MED13 MED13L MED23 MEGF10 MEGF8 MET MGA MGAM MIA3 MIB1 MKI67 MLH3 MMRN1 MON2 MORC1 MPDZ MRC1 MRC2 MROH2B MTOR MTUS2 MUC16 MUC17 MUC3A MUC4 MUC5B MUC6 MUSK MXRA5 MYCBP2 MYH1 MYH10 MYH11 MYH13 MYH14 MYH15 MYH2 MYH3 MYH4 MYH6 MYH7 MYH7B MYH8 MYH9 MYLK MYO10 MYO15A MYO16 MYO18A MYO18B MYO1B MYO3A MYO3B MYO5A MYO5B MYO7A MYO7B MYO9A MYOF MYOM1 MYOM2 MYOM3 MYPN MYT1 MYT1L N4BP2 NALCN NAV1 NAV2 NAV3 NBAS NBEA NBEAL1 NBEAL2 NBPF12 NCAN NCKAP1L NCKAP5 NCOA3 NCOA6 NCOR1 NCOR2 NEB NEDD4 NEDD9 NEK10 NETO1 NEXMIF NF1 NFASC NHS NID1 NIN NIPBL NLGN3 NLRP11 NLRP12 NLRP13 NLRP2 NLRP3 NLRP4 NLRP5 NLRP7 NOS1 NOTCH1 NOTCH2 NOTCH3 NOTCH4 NPAP1 NPAS4 NR3C2 NRCAM NRIP1 NRK NRXN1 NRXN2 NRXN3 NSD1 NSD3 NUMA1 NUP155 NUP160 NUP188 NUP205 NUP210 NUP210L NUP98 NWD1 OBSCN OGDHL OGT OR14A16 OTOA OTOF OTOGL PALM2AKAP2 PAPPA PAPPA2 PARP4 PATJ PCARE PCDH10 PCDH11X PCDH15 PCDH18 PCDH19 PCDH9 PCDHA1 PCDHA10 PCDHA11 PCDHA13 PCDHA2 PCDHA3 PCDHA8 PCDHAC1 PCDHB13 PCDHB5 PCDHB7 PCDHGA1 PCDHGA2 PCDHGA9 PCDHGB4 PCK1 PCLO PCNT PCNX1 PCNX2 PCSK5 PDCD11 PDE1C PDE3A PDE4D PDE4DIP PDE6C PDGFRA PDZD2 PEAK1 PEG3 PEX1 PGR PHF12 PHF20L1 PHF3 PHIP PHKA2 PHLPP2 PI4KA PIEZO2 PIK3C2B PIK3C2G PIK3CA PIK3CG PIK3R1 PIKFYVE PIWIL1 PIWIL2 PKD1L1 PKD1L2 PKDREJ PKHD1 PKHD1L1 PLA2G4A PLCB4 PLCE1 PLCG1 PLCG2 PLCH1 PLCL2 PLEC PLEKHG1 PLEKHG4B PLEKHH2 PLG PLXNA2 PLXNA3 PLXNA4 POGZ POLE POLQ POLR2A POLR3A PPFIA2 PPP1R3A PPP1R9A PPP2R3A PRDM1 PRDM15 PRDM2 PRDM9 PREX1 PREX2 PRKDC PRKG2 PROX1 PRPF8 PRRC2B PRRC2C PRUNE2 PRX PTCH1 PTCHD1 PTCHD4 PTEN PTK2 PTPN13 PTPN14 PTPRA PTPRB PTPRC PTPRD PTPRF PTPRG PTPRH PTPRJ PTPRQ PTPRT PTPRU PTPRZ1 PXDNL QRICH2 QSER1 RAD51AP2 RAD54B RAD54L2 RALGAPA2 RANBP2 RAPGEF6 RASAL2 RASGRF1 RASGRF2 RB1 RB1CC1 RBBP6 RELN RERE RESF1 RET REV3L RFX4 RFX6 RGPD3 RGPD4 RGS22 RGS7 RIC1 RIF1 RIMBP2 RIMS1 RIMS2 RLF RNF17 RNF213 ROBO1 ROBO2 ROCK2 ROS1 RP1 RP1L1 RPGRIP1L RPTN RREB1 RTL9 RTTN RUNX1 RUNX1T1 RYR1 RYR2 RYR3 SACK1B SACS SAGE1 SALL1 SALL4 SAMD9 SAMD9L SCAF11 SCAND3 SCN10A SCN11A SCN1A SCN2A SCN3A SCN4A SCN5A SCN7A SCN8A SCN9A SDK1 SDK2 SEMA3C SEMA3D SEMG1 SETBP1 SETD2 SETDB1 SETX SF3B1 SHANK1 SHANK2 SHPRH SHROOM2 SHROOM3 SHROOM4 SI SIGLEC1 SIGLEC8 SIGLEC9 SIM1 SIPA1L1 SIPA1L2 SIPA1L3 SLC12A5 SLC1A6 SLC26A3 SLC4A2 SLC4A5 SLC9C1 SLCO1B1 SLCO5A1 SLCO6A1 SLIT2 SLITRK2 SLITRK3 SLITRK4 SLITRK6 SLX4 SMARCA1 SMARCA2 SMARCA4 SMC1A SMC1B SMCHD1 SMG1 SMG5 SMG8 SNRNP200 SON SORBS1 SORCS1 SORL1 SPAG17 SPAG5 SPAM1 SPATA31D1 SPATA31H1 SPEF2 SPEG SPEN SPHKAP SPTA1 SPTAN1 SPTB SPTBN1 SPTBN2 SPTBN4 SRCAP SRGAP1 SRRM2 ST18 STAB1 STAB2 STAG1 STAG2 STAG3 STAT3 STK10 STK31 SUCO SULF1 SUPT6H SVEP1 SVIL SYBU SYCP1 SYCP2 SYNE1 SYNE2 SYT16 SZT2 TACC2 TAF1 TAF1L TANC1 TASOR2 TBC1D25 TBC1D4 TBC1D8 TBX3 TCF12 TCF20 TCHH TCHHL1 TDRD6 TECTA TEK TENM1 TENM2 TENM3 TENM4 TEP1 TET1 TET2 TEX14 TEX15 TG THADA THBS1 THBS2 THSD7A THSD7B TIAM2 TJP1 TLL1 TLL2 TLN1 TLN2 TLR4 TLR7 TMC2 TMC5 TMEM131 TMEM132B TMEM132D TMPRSS15 TNC TNIK TNN TNR TNRC18 TNRC6A TNRC6B TNS1 TNXB TOGARAM1 TP53 TP53BP1 TP53BP2 TPO TPR TPTE TRANK1 TRAPPC8 TRHDE TRIO TRIOBP TRPA1 TRPC5 TRPC6 TRPC7 TRPM2 TRPM3 TRPM6 TRPM8 TRPS1 TRPV6 TRRAP TSC1 TSC2 TSHZ2 TSHZ3 TSPOAP1 TTC21A TTN TUT7 UACA UBR4 UBR5 UGGT1 UGGT2 UGT2A1 UMODL1 UNC13A UNC13B UNC13C UNC5D UNC79 UNC80 URB2 USF3 USH2A USP15 USP29 USP34 USP53 USP9X UTP20 UTRN VAV1 VCAN VCPIP1 VIRMA VPS13A VPS13B VPS13C VPS13D VWA8 VWF WDFY3 WDFY4 WDR17 WDR44 WDR7 WDR87 WNK1 WNK2 WNK3 WNK4 WSCD2 WWC1 WWC3 XDH XIRP1 XIRP2 XPO1 YLPM1 ZAN ZBTB20 ZC3H12B ZDBF2 ZEB2 ZFHX3 ZFHX4 ZFPM2 ZFYVE26 ZGRF1 ZMIZ1 ZMYM3 ZNF208 ZNF217 ZNF229 ZNF292 ZNF318 ZNF366 ZNF41 ZNF462 ZNF469 ZNF518B ZNF521 ZNF532 ZNF536 ZNF551 ZNF608 ZNF644 ZNF646 ZNF804B ZNF831 ZNF841 ZNF91 ZNFX1 ZP4 ZZEF1

Column: 41467_2021_24836_MOESM8_ESM.xlsx-HumanTumorTypeAsso-Unnamed_27
Caption: somatic base substitutions and small indels per Mb callable CDS, in each of the **5**  Supplementary Data 5
Genes (7): ATRX H3-3A H3C2 PIK3CA PIK3R1 TP53 TTN

Column: 41467_2021_24836_MOESM8_ESM.xlsx-HumanTumorTypeAsso-Unnamed_36
Caption: somatic base substitutions and small indels per Mb callable CDS, in each of the **5**  Supplementary Data 5
Genes (315): ABCA13 ABCA7 ABCC11 ACACA ACACB ACAN ADGRF5 ADGRG4 ADGRL2 ADGRV1 AFF2 AHNAK AKAP4 AKAP9 ALMS1 AMBRA1 ANKRD11 ANKRD30A APOB ARFGEF3 ARID1A ARID1B ARID2 ASPM ATP10B ATP10D ATP7A ATP9A ATRX AUTS2 BCOR BLTP1 BRAF BRCA2 BRWD1 C3 CACNA1G CACNA1H CACNA1S CDCP1 CDH12 CDH17 CDH18 CDH19 CDH23 CELSR1 CELSR3 CFAP47 CFAP61 CFAP65 CFH CHD9 CIC CNOT1 CNTN3 COL12A1 COL14A1 COL4A5 COL6A3 COL7A1 CSMD3 CUBN CUL4B DCAF12L2 DCAF8L1 DCHS1 DCHS2 DMD DMXL2 DNAH10 DNAH11 DNAH17 DNAH3 DNAH5 DNAH7 DNAH8 DNAH9 DNMT3A DOCK4 DOCK5 DSP DST DYNC1H1 DYNC2H1 EGFR ENPEP EPHA3 EPHA4 EPPK1 EXPH5 F5 F8 FAM47A FAM47B FAT1 FAT2 FAT3 FAT4 FBN2 FBN3 FCGBP FER1L6 FGD5 FLG FLNA FLNC FRAS1 FREM1 FREM2 FSTL5 FUBP1 GRIN2A HCFC1 HCN1 HDX HEATR5B HECTD4 HERC1 HERC2 HIVEP1 HIVEP3 HMCN1 HSPG2 HTR3A HUWE1 IDH1 IDH2 IGF1R IGSF10 ITIH6 ITPR3 KAT6B KCNB2 KCNT2 KEL KIAA1217 KIAA1549L KIF16B KIF26B KIF2B KIT KMT2C KMT2D L1CAM LAMA2 LAMA3 LCT LRBA LRP1 LRP1B LRP2 LRP6 LTBP1 LTN1 MACF1 MAGEE1 MCTP2 MECOM MED12 MGA MIA3 MKI67 MRC1 MROH2B MTOR MTUS2 MUC16 MUC17 MUC5B MXRA5 MYCBP2 MYH1 MYH11 MYH13 MYH14 MYH2 MYH3 MYH4 MYH7B MYH8 MYO15A MYO1F MYO3A MYO7A MYT1 NAV3 NEB NEDD9 NF1 NHS NIPBL NLRP2 NOTCH1 NOTCH2 NPAP1 NUP155 OBSCN OGT OTOF PAPPA2 PCDH19 PCDH7 PCDHA1 PCDHA2 PCDHAC1 PCDHGB4 PCLO PCNX1 PDE4D PDGFRA PHF3 PIK3CA PIK3R1 PKHD1 PKHD1L1 PLA2G4A PLCE1 PLCG2 PLEC PLXNA2 PLXNA3 POLR2A PRDM9 PRKDC PRPF8 PRX PTCHD4 PTEN PTPN11 PTPRB PTPRC PTPRH PTPRZ1 RANBP2 RAPGEF6 RBBP6 RELN RIMBP2 ROCK2 ROS1 RP1 RTL9 RTTN RYR1 RYR2 RYR3 SACK1B SCN10A SCN2A SCN3A SCN5A SELE SETD2 SETX SF3B1 SHROOM2 SI SLC9C1 SLCO1B1 SMARCA4 SNRNP200 SPAG17 SPATA31D1 SPEF2 SPTA1 STK31 SVEP1 SVIL SYNE1 SYNE2 SZT2 TACC2 TCF12 TCHH TDRD6 TENM1 TENM2 TENM3 TEX15 THSD7B TIAM1 TLR7 TMEM132B TMEM132D TMPRSS15 TNRC6A TNXB TP53 TPTE TRPA1 TRPC7 TRPM6 TRPV6 TRRAP TTN UBR5 URB2 USH2A USP9X UTRN VPS13A VPS13B VPS13C WDFY3 WNK3 WWC3 ZAN ZBTB20 ZDBF2 ZFHX4 ZGRF1 ZMIZ1 ZMYM3 ZNF292 ZNF831

Column: 41467_2021_24836_MOESM8_ESM.xlsx-HumanTumorTypeAsso-Unnamed_45
Caption: somatic base substitutions and small indels per Mb callable CDS, in each of the **5**  Supplementary Data 5
Genes (1065): AARS1 ABCA1 ABCA13 ABCA4 ABCA5 ABCA7 ABCA8 ABCA9 ABCB1 ABCB11 ABCB4 ABCC1 ABCC10 ABCC11 ABCC12 ABCC3 ABCC4 ABCC5 ABCC9 ABL2 ACACA ACACB ACAN ACE ADAM29 ADAMTS12 ADAMTS13 ADAMTS16 ADAMTS19 ADAMTS2 ADAMTS20 ADAMTS3 ADAMTS9 ADAMTSL1 ADAMTSL3 ADCY10 ADCY5 ADCY8 ADCY9 ADGRB3 ADGRF5 ADGRG4 ADGRL2 ADGRV1 AFDN AFF2 AHCTF1 AHNAK AHNAK2 AK9 AKAP11 AKAP13 AKAP6 AKAP9 ALK ALMS1 ALPK2 ALPK3 AMBRA1 AMER1 ANK1 ANK2 ANK3 ANKHD1-EIF4EBP3 ANKRD12 ANKRD17 ANKRD26 ANO2 ANO4 ANO5 AOX1 APC APOB ARAP3 ARFGEF2 ARFGEF3 ARHGAP21 ARHGAP29 ARHGAP31 ARHGEF11 ARID1A ARID1B ARID4B ASAP1 ASH1L ASPM ASTN1 ASXL1 ATP10A ATP10B ATP10D ATP11A ATP2B3 ATP4A ATP7A ATP8B4 ATP9A ATR ATRX AUTS2 BACH2 BAZ1A BAZ1B BAZ2A BAZ2B BCAR3 BCOR BCORL1 BDP1 BIRC6 BLM BLTP1 BLTP3A BLTP3B BNC1 BNC2 BOD1L1 BRAF BRCA1 BRCA2 BRD10 BRPF3 BRWD1 BRWD3 BSN C3 CABIN1 CACNA1A CACNA1B CACNA1C CACNA1D CACNA1E CACNA1F CACNA1G CACNA1H CACNA1S CACNA2D1 CAD CADPS CAMSAP2 CARD11 CARD6 CASR CBLB CCDC158 CCDC180 CCDC80 CCNB3 CD163L1 CD22 CDC42BPB CDCP1 CDH1 CDH18 CDH19 CDH20 CDH23 CDH8 CDH9 CDK12 CDK13 CDK5RAP2 CECR2 CELSR1 CELSR2 CELSR3 CENPE CENPF CEP250 CFAP251 CFAP43 CFAP47 CFAP54 CFAP65 CFH CFTR CGN CHD2 CHD3 CHD4 CHD5 CHD6 CHD7 CHD8 CHD9 CHGB CIC CIT CKAP5 CLIP1 CLMN CLSTN2 CMYA5 CNOT1 CNTN1 CNTN3 CNTN4 CNTN6 CNTNAP1 CNTNAP2 CNTRL COL11A1 COL12A1 COL14A1 COL17A1 COL19A1 COL1A2 COL22A1 COL24A1 COL27A1 COL2A1 COL3A1 COL4A1 COL4A2 COL4A3 COL4A4 COL4A5 COL4A6 COL5A1 COL6A3 COL6A5 COL6A6 COL7A1 CPAMD8 CPAP CPLANE1 CPS1 CR2 CRACD CREBBP CROCC CSMD1 CSMD2 CSMD3 CTNND2 CTTNBP2 CUBN CUL9 CUX1 CYP4F11 DCAF12L1 DCAF12L2 DCAF8L1 DCC DCHS1 DCHS2 DDR2 DEPDC5 DGKD DGKI DHX38 DIAPH2 DICER1 DIDO1 DIP2B DIP2C DISP1 DLC1 DLGAP2 DMD DMXL1 DMXL2 DNAH10 DNAH11 DNAH17 DNAH2 DNAH3 DNAH5 DNAH7 DNAH8 DNAH9 DNAJC13 DNHD1 DNM1 DNMBP DNMT1 DNMT3A DOCK10 DOCK11 DOCK2 DOCK3 DOCK4 DOCK5 DOCK6 DOCK7 DOCK8 DOP1A DOP1B DPP10 DRD5 DSC3 DSCAM DSCAML1 DSG3 DSG4 DSP DST DUOX2 DYNC1H1 DYNC1I1 DYNC2H1 DYSF EEF1A1 EGF EGFLAM EGFR EHMT1 EHMT2 EIF2AK4 EIF4G3 ELMO1 EML1 ENAM ENPEP ENPP2 ENTHD1 EP300 EP400 EPAS1 EPB41L3 EPG5 EPHA3 EPHA5 EPHA7 EPPK1 ERBB2 ERBB3 ERBB4 ERICH3 ESPL1 ESR1 EVPL EXPH5 EXTL3 F13A1 F5 F8 FAM135B FAM171A1 FAM47A FAM47B FAM47C FANCD2 FANCI FAT1 FAT2 FAT3 FAT4 FBLN2 FBN1 FBN2 FBN3 FBXW7 FCGBP FCRL5 FER1L6 FGA FGD5 FGD6 FHOD3 FLG FLG2 FLNA FLNB FLNC FLT1 FN1 FNDC1 FRAS1 FREM1 FREM2 FRMD7 FRMPD1 FRMPD4 FRY FRYL FSCB FSTL5 GABRA6 GALNT17 GAPVD1 GCN1 GLI1 GLI2 GLI3 GNPTAB GOLGA4 GOLGB1 GON4L GPATCH8 GPR158 GPR179 GPRASP1 GREB1 GRHL3 GRIA1 GRIA3 GRID1 GRIK1 GRIN2A GRIN2B GRM3 GRM8 GTF3C1 GUCY2C HCN1 HDAC6 HDLBP HDX HEATR1 HEATR5B HECTD4 HECW1 HECW2 HELZ HEPHL1 HERC1 HERC2 HIVEP1 HIVEP2 HIVEP3 HMCN1 HOOK1 HRNR HSPG2 HTR3A HTT HUWE1 HYDIN IDH1 IFT172 IGF1R IGF2R IGSF1 IGSF10 IL16 IL1RAPL1 IL4R IMPG1 INSRR INTS6L ITGA10 ITGAX ITGB4 ITIH5 ITIH6 ITPR1 ITPR2 ITPR3 ITSN1 JAK1 JAK3 JMJD1C KALRN KANK1 KAT6A KAT6B KCNA4 KCNB2 KCNH1 KCNH6 KCNH7 KCNT1 KCNU1 KDM3B KDM5A KDM6A KDR KEL KIAA0232 KIAA0319 KIAA1210 KIAA1217 KIAA1549 KIDINS220 KIF16B KIF17 KIF1B KIF20B KIF21A KIF26B KIF27 KIF2B KIF4B KIF5C KIT KMT2A KMT2B KMT2C KMT2D KMT2E KNL1 KPRP KSR2 L1CAM LAMA1 LAMA2 LAMA3 LAMA4 LAMB1 LAMB4 LAMC1 LCOR LCT LINGO2 LPA LRBA LRFN5 LRP1 LRP1B LRP2 LRP4 LRP5 LRRC7 LRRIQ1 LRRK1 LRRK2 LTN1 LY75 LYST LZTR1 MACF1 MADD MAGEC1 MAGEC2 MAGEE1 MAGI1 MAMLD1 MAP1A MAP1B MAP2 MAP3K1 MAP3K19 MAP3K4 MAP3K5 MAPKBP1 MARF1 MAST1 MAST2 MAST4 MBD5 MCM3AP MCM7 MCTP2 MDGA2 MDN1 MECOM MED12 MED12L MED13 MED13L MED23 MEGF10 MET MGA MGAM MIA3 MIB1 MKI67 MLH3 MMRN1 MON2 MORC1 MRC1 MROH2B MTOR MTUS2 MUC16 MUC17 MUC3A MUC4 MUC5B MUSK MXRA5 MYCBP2 MYH1 MYH10 MYH11 MYH13 MYH15 MYH2 MYH3 MYH4 MYH6 MYH7 MYH7B MYH8 MYH9 MYLK MYO15A MYO16 MYO18B MYO1B MYO3A MYO3B MYO5B MYOF MYOM1 MYOM2 MYOM3 MYT1 MYT1L N4BP2 NALCN NAV1 NAV2 NAV3 NBEA NBEAL1 NBEAL2 NCAN NCKAP1L NCOA3 NCOA6 NCOR1 NCOR2 NEB NEDD4 NEDD9 NEK10 NETO1 NEXMIF NF1 NFASC NHS NIN NIPBL NLRP11 NLRP12 NLRP13 NLRP2 NLRP3 NLRP4 NLRP5 NLRP7 NOS1 NOTCH2 NOTCH3 NOTCH4 NPAP1 NPAS4 NR3C2 NRAS NRIP1 NRK NRXN1 NRXN2 NRXN3 NSD1 NSD3 NUMA1 NUP155 NUP160 NUP188 NUP205 NUP210 NUP210L NUP98 NWD1 OBSCN OGDHL OGT OR14A16 OTOA OTOF OTOGL PALM2AKAP2 PAPPA PAPPA2 PARP4 PATJ PCDH10 PCDH11X PCDH15 PCDH17 PCDH18 PCDH19 PCDH20 PCDH7 PCDH9 PCDHA1 PCDHA11 PCDHA13 PCDHA2 PCDHA3 PCDHA8 PCDHAC1 PCDHB13 PCDHB5 PCDHB7 PCDHGA1 PCDHGA2 PCDHGA9 PCDHGB4 PCK1 PCLO PCNT PCNX1 PCSK5 PDCD11 PDE1C PDE4DIP PDGFRA PDZD2 PEAK1 PEG3 PEX1 PGR PHF12 PHF20L1 PHF3 PHKA2 PHLPP2 PI4KA PIK3C2B PIK3C2G PIK3CA PIK3CG PIK3R1 PIKFYVE PIWIL1 PIWIL2 PKD1L1 PKD1L2 PKDREJ PKHD1 PKHD1L1 PLA2G4A PLCE1 PLCG1 PLCG2 PLCH1 PLCL2 PLCXD3 PLEC PLEKHG1 PLEKHG4B PLG PLXNA2 PLXNA4 PNPLA6 POGZ POLE POLQ POLR2A POLR3A PPP1R3A PPP1R9A PPP2R3A PRDM15 PRDM2 PRDM9 PREX1 PREX2 PRKDC PRKG2 PROX1 PRPF8 PRRC2A PRUNE2 PTCH1 PTCHD1 PTEN PTPN11 PTPN14 PTPRA PTPRB PTPRC PTPRD PTPRF PTPRG PTPRH PTPRJ PTPRT PTPRU PTPRZ1 PXDNL QRICH2 QSER1 RAD51AP2 RAD54B RALGAPA2 RANBP2 RASGRF1 RASGRF2 RB1 RB1CC1 RBBP6 RELN RERE RESF1 RET REV3L RFX4 RFX6 RGPD3 RGPD4 RGS22 RIC1 RIF1 RIMBP2 RIMS2 RLF RNF17 RNF213 ROBO1 ROCK2 ROS1 RP1 RPGRIP1L RPTN RREB1 RTL9 RTTN RYR1 RYR2 RYR3 SACS SAGE1 SALL4 SAMD9 SAMD9L SCAF11 SCAND3 SCN10A SCN11A SCN1A SCN2A SCN3A SCN5A SCN7A SCN9A SDK1 SELE SEMA3C SEMG1 SETBP1 SETD2 SETX SHANK1 SHANK2 SHPRH SHROOM3 SHROOM4 SI SIGLEC1 SIGLEC8 SIGLEC9 SIM1 SIPA1L2 SIPA1L3 SLC12A5 SLC1A6 SLC26A3 SLC4A2 SLC4A5 SLC9A4 SLC9C1 SLCO5A1 SLCO6A1 SLIT2 SLITRK2 SLITRK3 SLITRK4 SLITRK6 SLX4 SMARCA2 SMARCA4 SMC1A SMC1B SMCHD1 SMG1 SMG5 SMG8 SNRNP200 SON SORBS1 SORCS1 SORL1 SPAG17 SPAG5 SPAM1 SPATA31H1 SPEF2 SPEG SPEN SPHKAP SPTA1 SPTAN1 SPTB SPTBN1 SPTBN2 SPTBN4 SRCAP SRGAP1 SRRM2 ST18 STAB1 STAB2 STAG1 STAG2 STAG3 STAT3 STK10 STK31 SULF1 SUPT6H SVEP1 SVIL SYBU SYCP1 SYCP2 SYNE1 SYNE2 SYT16 SZT2 TACC2 TAF1 TAF1L TANC1 TASOR2 TBC1D25 TBC1D8 TCF20 TCHH TCHHL1 TDRD6 TECTA TEK TENM1 TENM2 TENM3 TENM4 TEP1 TET1 TET2 TEX14 TEX15 TG THADA THBS1 THBS2 THSD7A THSD7B TIAM1 TIAM2 TJP1 TLL1 TLL2 TLN1 TLN2 TLR7 TMC2 TMC5 TMEM132B TMEM132D TMPRSS15 TNC TNIK TNN TNR TNRC18 TNS1 TOGARAM1 TP53 TP53BP1 TP53BP2 TPO TPTE TRAPPC8 TRHDE TRIO TRPA1 TRPC5 TRPC6 TRPC7 TRPM2 TRPM3 TRPM6 TRPM8 TRPS1 TRPV6 TRRAP TSC1 TSC2 TSHZ2 TSHZ3 TSPOAP1 TTC21A TTN TUT7 UACA UBR4 UBR5 UGGT1 UGT2A1 UMODL1 UNC13B UNC13C UNC79 URB2 USF3 USH2A USP15 USP29 USP34 USP53 USP6 USP9X UTP20 UTRN VAV1 VCAN VCPIP1 VIRMA VPS13A VPS13B VPS13C VPS13D VWA8 VWF WDFY3 WNK1 WNK2 WNK3 WNK4 WSCD2 WWC3 XDH XIRP1 XIRP2 XPO1 ZAN ZBTB20 ZBTB38 ZC3H12B ZDBF2 ZEB2 ZFHX3 ZFHX4 ZFYVE26 ZGRF1 ZMIZ1 ZMYM3 ZNF208 ZNF217 ZNF229 ZNF292 ZNF318 ZNF366 ZNF462 ZNF518B ZNF521 ZNF532 ZNF536 ZNF551 ZNF608 ZNF644 ZNF646 ZNF804A ZNF831 ZNF91 ZNFX1 ZP4 ZZEF1
